Paper: PMC13579125
Source: Rummagene, which extracts columns of genes from supplementary tables. Genes are given as human symbols even where the study used another organism, and not in the table's order.

Column: v1.xml-Table_I-Primer_name
Genes (5): CAV1, FABP4, GAPDH, KLF2, SNCA
